Source: Rummagene, which extracts columns of genes from supplementary tables. Genes are given as human symbols even where the study used another organism, and not in the table's order.

Genes (32): ADAM17 ANTXR1 ANXA1 ARHGEF7 ATP2A2 AZI2 B4GALT1 BCL2L11 CCN1 CD164 CD36 CD44 CD47 CD99 CFDP1 CLCA2 CLEC7A COL12A1 COL7A1 CTNNA1 CTTN DLG1 DST EGFR ENG FAT2 FN1 GNAS GPNMB HAS3 HPSE IGFBP7
Column: fendo-08-00272.nxml--Gene_symbol
Caption: Supplementary Material. Therefore, expression of epithelial-mesenchymal transition (EMT) markers was analyzed by real-time PCR. SNAI**2**  List of genes associated with the GO term “Biological adhesion” and corresponding fold expression variation after 24 h M4 exposure as measured in transcriptomic analysesIL7RITGA10a,b,cITGA5a,b,cITGAMbITGB4a,b,cITGB8a,b,cKIRRELLAMA3LAMA5LAMC1a,cLEPRLMLNLOXL2LY6DMICALL2MPZL2MPZL3NT5EOLR1PCDH7PCDH9PCDHGA4PDZD2PKN2PRKCEPTPRKSCARB1SLC7A11SRGAP2SRPX2WISP2WNT4

Genes (32): CCN5 IL7R ITGA10 ITGA5 ITGAM ITGB4 ITGB8 KIRREL1 LAMA3 LAMA5 LAMC1 LEPR LMLN LOXL2 LY6D MICALL2 MPZL2 MPZL3 NT5E OLR1 PCDH7 PCDH9 PCDHGA4 PDZD2 PKN2 PRKCE PTPRK SCARB1 SLC7A11 SRGAP2 SRPX2 WNT4
Column: fendo-08-00272.nxml--Gene_symbol_1

Paper: PMC5660105
